Paper: PMC9728472 (part 1 of 3)
Source: Rummagene, which extracts columns of genes from supplementary tables. Genes are given as human symbols even where the study used another organism, and not in the table's order.

Column: KONI_A_2148850_SM2499.xlsx-Suppl_Table_4-Unnamed_1
Caption: Supplemental Material  Click here for additional data file
Genes (104): CASP9 ACOT4 ZAP70 SRD5A3 A4GALT SRPRA GP1BA HS3ST3A1 QDPR HES5 NMNAT1 SOS2 ALG13 PDHB AFDN LSM5 CYP2F1 GCK CXCL10 HLA-DOA TBPL2 CYP2E1 PEMT PSMD11 CHST2 SULT1E1 EPHX2 DNA2 CDH5 RPE65 ALAS1 CDC16 IDH3B B3GNT4 RAD54L XDH AACS ST6GALNAC4 BRK1 MAOB CSNK1A1L SLC27A5 EFTUD2 CALM2 TRIP6 POLR2G METTL6 ABCA7 ACSS2 ACO1 SOAT1 MPI PIGP DSE ATP6V1G1 HS3ST5 PATJ FCGR1A NAA80 PPCS GALNT4 JUN CNDP1 AOX1 NPAS2 SRM PLA2G15 STX12 JMJD7-PLA2G4B STAT3 MBOAT2 PTGFR CARS2 XRCC4 CA5A RPE ALDH1A3 ACP4 GLUD2 CYP46A1 ENPP2 ENPP3 TFDP1 CCL26 NT5C2 TSC2 SUV39H2 F2 AMD1 ATG4A MTHFD2 GGPS1 ENGASE CASP10 MNAT1 F2R GGT7 GAL3ST1 UGT1A10 NEIL2 MLH3 RPL35 PLCB2 CPT1A

Column: KONI_A_2148850_SM2499.xlsx-Suppl_Table_4-Unnamed_2
Caption: Supplemental Material  Click here for additional data file
Genes (111): MPHOSPH6 SLC27A5 HHIP PAFAH1B1 SORBS1 GPAM XRCC3 HPSE B3GALT5 B4GAT1 ULK3 PMM2 PDSS1 CSAD GCK CDC7 XDH MRE11 RPIA ZAP70 RAF1 ALDH3B1 GLYCTK GALNT15 STAT4 GALK1 ELK1 GGT1 TECR ALDH1B1 PDHB STX2 CYP3A5 COL6A2 CD80 KLHL13 POLR2G AKR1C4 POLD1 IGF1 JAM3 SOS2 FN1 CALM2 CASP9 MEF2C EXT2 SRM PLA2G6 AZIN2 IMMP1L GRM5 AASDHPPT GLB1 TAF1L CHUK TNFSF13 LSS LSM5 ABCG4 CASP8 HLA-DOB ENPP3 VARS2 B3GALT6 COX10 PLCB1 PSMD12 PCK2 DLST ECHS1 UQCR10 AHCY NT5C2 RPL23 PLA2G15 FRS2 PTGER2 MAOA NOG EPN3 CYP2E1 AP3B2 CPT1C POLR2H CA5B TNFSF10 PAPSS1 DOLPP1 GFPT2 SGPP2 GART PTGFR MPG CD4 ST6GALNAC3 SPHK1 ALPP PER3 F2R SLC27A4 ALAS2 MAOB DARS2 LRP5 B3GNT2 UGT1A8 PIGW STAT3 POLE4 DTX3

Column: KONI_A_2148850_SM2499.xlsx-Suppl_Table_4-Unnamed_3
Caption: Supplemental Material  Click here for additional data file
Genes (117): ENPP3 ABAT MALT1 HGF BECN1 PER2 MAOA STAT1 ECHS1 PIAS3 INPP1 DLST IQSEC1 PLA2G2E PTCH2 PANK3 TNFRSF13C GFPT2 PIGM ABCD1 ELK4 PTPN11 CHUK ITGAL KLRC3 UGT1A7 ALPG WAS GSTP1 ALDH1B1 ALDH9A1 POLR2H POLL CDC45 LIPG SQLE CXCL10 SOS2 RPL3 ACADS VAMP5 MTHFD2 ST6GALNAC6 RARS1 IDO2 CHPF VWF GGA1 GGT5 AKR1C4 GLA BST1 ME3 MTREX NDUFA5 RPS6KA6 BAAT TNF UGT2B28 ENAH HMGCS2 CA6 IARS2 ALOX5 POLR2E CYP2J2 PCK2 HPSE2 CDH3 GLUD2 PLPP3 COL6A3 PGM2 CYP3A5 SF3A1 PIP4K2B SULT1A4 RPE MANBA GLYCTK ALDH3B2 RPN1 UGT1A10 EXT1 NOTCH4 BUD23 PTGER1 PGK2 CD86 SORBS1 GPD1 ELK1 AFDN PAK3 SFN IFNA5 PRKCB ADI1 AGXT2 ENPP1 POLE3 SMUG1 GLB1 CASP8 ERCC4 LRP6 MLH1 PMM1 ST3GAL6 B3GNT2 TYMS PPARGC1A HPD RAD51B TAF2 GALNTL5 CALM2

Column: KONI_A_2148850_SM2499.xlsx-Suppl_Table_4-Unnamed_4
Caption: Supplemental Material  Click here for additional data file
Genes (119): GALK1 GGT1 MAN2B1 CPS1 SULT1A3 TSC2 GLB1 IQSEC3 GPD1L HNRNPA1L2 PDHA1 TXK PARVA SNAI2 IPMK XRCC1 DHFR POLE3 ACP6 CYP4A11 PTGER1 ALAS2 GDF7 ELOVL5 PIGN PLA2G10 DTX3L POLR2F IFNA5 POLD2 CASP7 PPCDC B4GALT1 ACADSB CD28 ALG14 LPCAT1 AOX1 FUT9 CHST1 CYP7B1 ENPP3 GRHPR ENPP1 NLGN3 YBX3 ABCC12 IFNA4 ACADL STAT2 NBN CALM1 GSTT2 CA12 GADD45B DIAPH1 NDST3 B4GALNT1 UGT1A6 GAS1 PGK1 PRKCA SRP9 HSD3B2 PPARGC1A UBA6 ADCY8 KLRD1 CSNK1D PGLS PATL1 GLS2 GALC ELK1 POLM TAF4 RAF1 UGT1A7 MTOR ALDH9A1 POLR2E CCL3L1 DGKZ CS CHUK AMY2B SLC11A1 GP1BB FBP2 ACADS XYLT1 IDI2 PLCB1 IKBKG FTCD KNG1 EPHX1 EBP GALE STAT1 SARS1 AHCY RPL3L ALDH1B1 GALNT6 CYP3A4 WASF2 TAB3 ALDH3A2 PPP3R2 PRIM1 MAOB PTGER4 MVK GOSR2 SEPHS1 PSMD13 COXFA4 UPB1

Column: KONI_A_2148850_SM2499.xlsx-Suppl_Table_4-Unnamed_5
Caption: Supplemental Material  Click here for additional data file
Genes (120): TRIM25 KLRC1 CA7 EIF4B GGH PLCB1 RFK ALDH3A2 CYP4A11 HADHA PDHA2 CYP3A5 SGMS2 B4GALT1 PIGS IFNA2 ENPP1 EXOSC4 PLA2G6 RAD52 PPP3CC IL2RG CCL3L1 CYP51A1 UGT2B28 CHUK ELOVL6 GLS2 PDHB POLR2E SFRP2 TLR9 DGKE TAF7L ST3GAL2 PDPK1 UBE2L6 VARS2 PPP3R2 IGF1 GAD1 PFKM RFC1 GRK3 NOTCH3 SNAP29 PLA2G3 GALE FGB AOC2 PRPS2 WNT3A CDH4 CYP2J2 SRP14 JUND UGT1A6 TNFSF12 POLR2F PIAS3 HMGCS1 GBA1 CAT ALDH2 ALDH1B1 SSH2 B3GNT5 PDHA1 DNMT1 NHEJ1 NPY PTGER3 INHBB ARG1 PAPSS2 POLR1C PLA2G2A LPGAT1 ACADSB AGXT2 FN1 GUSB GSTP1 MAN1B1 BST1 GALNT5 GGT1 PPP2R2D ABAT MAOA PRKCB F2R PRIM2 RPL31 IGF1R CXCL1 XYLT1 ITGAL PLCD1 ALDH1L1 CHSY3 CALM1 CRY1 POLE4 AKR1C4 IFNA4 AASDH PSMB11 CS SF3B2 ABCA1 GSTT1 DBF4 PPT1 GLB1 CYP3A4 UGT1A8 COL5A2 ERCC3 MAP2K4

Column: KONI_A_2148850_SM2499.xlsx-Suppl_Table_4-Unnamed_6
Caption: Supplemental Material  Click here for additional data file
Genes (121): RRAS2 BIRC3 ALDH2 GRK2 PPP3R1 YARS2 GBA1 ABAT PSMA1 CALM1 FUT9 CDK1 TNN MALT1 B3GNT7 ZIC2 ACOT2 GCH1 SDS ANAPC1 ALDH1B1 IFNA2 HMGB1 PPA2 ACADM RPL4 MSH2 GALNT16 NEU4 ACADL INHBC TAF1 RPS6KA6 DHCR7 POLD4 ADCY9 PDHA1 TNF RHOA UGT1A7 DGKD GPAM BHLHE41 HSD17B4 ALG3 STX7 GGT1 GADD45B ST6GALNAC5 FBP2 EIF4E BAAT PCK1 PIGF ARG2 CHST11 AANAT SFRP1 MAOA RDH8 GMDS KLRC2 TYR GSTT2 POLR2F PRPF19 JMJD7-PLA2G4B MFSD8 PRKCB TAP2 HYAL3 MTHFS HAO1 METTL6 RAD51D GLUD2 HSD3B1 CCL2 ITGAM GMPS SEPHS2 PNPT1 TYK2 BTC ERCC6 COL6A1 PRKAR2B GSTZ1 PMM2 PLAT PPP3R2 ACP3 CALCRL UGT2B28 POLR1D SEC61B HPD POLR2I CD80 VNN2 GAD1 NNT TNFRSF8 LIG4 LARS1 GBGT1 NOTCH2 PPP3CC NUDT19 PLA2G4A MVK PLCB3 AKR1B10 PGM2 RFXAP VAV1 ENPP6 XYLT2 MAGI2 RIPK2 CCL3

Column: KONI_A_2148850_SM2499.xlsx-Suppl_Table_4-Unnamed_7
Caption: Supplemental Material  Click here for additional data file
Genes (121): GOT2 FPGS ADSS2 EXOSC2 SNRNP27 ERCC5 DGKH PGM2 PLA2G3 ITGA4 POLE3 WASF1 HGD XRCC2 TAF9B MDH2 SCP2 RRM2B HERC1 FUT7 WARS1 CREBBP SHC1 CYP3A4 GLUD1 B4GALT1 ALAD ADCY6 GSTT1 APOA2 AOX1 ATP5MF UGT1A5 PSMD4 STX6 UXS1 GAD2 NLGN1 GNB4 PDHA1 CCL5 TAP2 PDHA2 LARS2 FCER1G PRKCA TNF CHST14 CYP2C18 PALS1 CYP27B1 TNFSF10 RFXAP IFNA5 SLC2A4 GNS LALBA METTL2B RPL5 EIF4EBP1 EP300 YOD1 FLAD1 GALNTL6 TACR3 COMT MAP2K4 TP73 IGF1 MMP2 ACADM COMP PLA2G5 PFKFB4 ST3GAL1 RFC4 CA2 ADRB3 PFKM POLR2J LAMA1 MTFMT ENPP1 ABCA6 MBOAT2 MAP3K20 IL21R GABARAPL1 TRDMT1 DPM2 PMVK ACAT2 VNN1 GADD45B BHLHE40 WNT9B SLC33A1 ST3GAL2 PTGER3 NEU2 ALDH2 FEN1 PLCB4 CTSZ SPHK2 SULT1A1 PPP3CC UPP2 SEC63 EHHADH ALDH3A1 LPCAT4 CARD11 RFC3 DHRS3 MYD88 ITGA11 AOC2 SERPIND1 PPP3R1 B3GAT1

Column: KONI_A_2148850_SM2499.xlsx-Suppl_Table_4-Unnamed_8
Caption: Supplemental Material  Click here for additional data file
Genes (125): PLOD2 ALDH2 PANK1 SH2D2A CCL2 SPR TNFSF10 NEU2 PRKAG2 POMP MDH1 SMS DNMT3A SH2D1B ROCK1 MBL2 HNRNPA3 CCL5 POLE3 TYR PPP3R2 XDH CD36 MDM2 ST3GAL5 UGDH MAP3K5 RFX5 PLA2G2E CD86 BUD23 CD38 TUBA1A RPL32 ACAT2 SIPA1 RFC5 UGT1A6 MBOAT7 PMM1 PLA2G12B POLD4 GTF2H5 PDHA2 VWF POLR3D PLA2G3 VANGL1 SKIC2 HEMK1 FUT2 YOD1 PTGIR CRYL1 STX1A B3GAT1 GLS TAP1 BIRC3 STMN1 FUT6 AOC2 GTF2A1L ALDH1B1 XIAP GATM GSTZ1 ATP2A1 RFC2 AKR1D1 ELOVL2 METTL6 ACADM PIGQ INHBA CREBBP LEF1 NR1D1 PFKM VARS1 PFKL IFNA4 AMT CYP2C18 GALNT13 GSTP1 WNT9A MIOX ADRB2 CPS1 PLCB3 TJP3 NDST1 GGT6 NDUFS7 HES1 NEU1 AKR1C3 SRPRB CCL3 PRKCA AARS1 CCL4 WARS1 DHCR24 PPP3R1 MBOAT1 RICTOR ATG12 UGT1A5 DNTT MGAT5 ADSL HYAL4 PLA2G4B CYP1A2 RCHY1 NAGPA PGM2 PEX16 B4GALT3 PLA2G4E SULT2B1 ACAT1 HPRT1

Column: KONI_A_2148850_SM2499.xlsx-Suppl_Table_4-Unnamed_9
Caption: Supplemental Material  Click here for additional data file
Genes (129): SRP19 HLA-G FDPS CYP3A4 ACAT2 RPS10 MSH3 MBD4 IFNG ACTN4 CPOX BLM FCER1G STON1 CD8A ALOX15 PIGH ABL1 PLPP3 ASL PLOD1 PFKL GLUD1 BIRC3 MIOX GSTT2 IDO1 MAP2K4 SLC2A1 FADS2 JMJD7-PLA2G4B GLCE ALPL DNMT3B PAK4 PTGIS CCL2 PLA2G6 TALDO1 ST3GAL1 HSD17B10 SUOX PML MTMR7 PLA2G3 FUT1 IFNA5 CHAT ALDH1B1 GK RAF1 LSM6 BCAT1 CYP4A11 FADS1 ALDH2 MT-CYB RPA1 POLR1D TYMS XRN2 OXTR ADH1B CDO1 ADRB3 CDA NT5M ZMAT3 HYAL1 SOCS5 TNFSF8 PPP3CC INS HAO2 ALDH3A1 LRP2 XRCC5 HAL PDHA2 PANK4 CALM1 ROCK1 TPI1 NOTCH1 FBP1 HSD17B7 GGT6 FARSA THBS4 AMDHD2 FUT5 CD28 IFNA2 STX11 RPS6KA5 MGAM RPN2 PTK2 IFNA1 GRK3 XIAP PSMD6 CA3 MYH13 MTHFD2L POLR2I RRAS2 FUCA1 PGD UGDH GCNT3 ELK1 PPP3R1 MTMR6 PIKFYVE CYP2C18 LDHC HSPG2 SDS CHSY1 CRY2 ST3GAL2 PLA2G4B POLD4 EPN2 ABCA5 F3 IGF2R ACOX2

Column: KONI_A_2148850_SM2499.xlsx-Suppl_Table_4-Unnamed_10
Caption: Supplemental Material  Click here for additional data file
Genes (129): ATG12 B4GALT2 DHFR MMP2 TKT HYAL2 HERC2 PSMD7 NRG1 AOC3 UGDH PTS TMLHE PPP3R1 NEU1 ADRB2 HK2 TPI1 UGT2A1 PIGO ALDH7A1 GRK2 GUSB VASP PLA2G4E F5 HSD3B7 ADH1C CKMT1A MYL7 RHOA LDHC SMC1B UPB1 POLR2J USP39 MAP3K5 PLCB4 PDSS2 FUT4 STX16 GNPDA2 CD274 RIPK1 XIAP PGP FH TBP NADSYN1 NUMB MTMR6 FAR2 BCAT2 ARSG POLA1 PLA2G2F ABCB8 COMT ACAT2 STT3A EXOSC5 HIBCH FADS2 ERCC2 LCMT2 CD8B ADO APOA1 ICOS MSMO1 GYS1 POLR3K HARS1 IFNA1 BPNT1 GLS CHPT1 PTPN6 ST3GAL1 FUCA2 CYP2D6 HEXB SPHK1 MS4A2 MCEE SRP54 LPCAT1 CYP7A1 RAD50 BRAF ALOX12B PGF CCL4 STAMBP INPP5A EME1 ACAT1 TNN HNMT CA4 HS3ST3B1 MTOR MAP3K20 IL23A ACSS1 BLVRA DGAT2 GSTO1 CSNK1E IGFBP3 PRKCB TXNRD1 CSNK1G1 CAT GALNT10 MGAM POLD4 HAGH IFNA4 RPL34 COMP OGG1 PLA2G10 ATP6V0A1 FZD1 TNFSF9 GSTT1 PPP3R2 CHST11

Column: KONI_A_2148850_SM2499.xlsx-Suppl_Table_4-Unnamed_11
Caption: Supplemental Material  Click here for additional data file
Genes (123): DDX42 AGPS POLR3GL FADS2 FDFT1 HS2ST1 RPA3 ADRB1 CHPF2 SKIC3 BAD GMDS TAP1 CYP11A1 HK2 FBP1 IMPDH1 POLE3 TBKBP1 ABAT PTDSS1 PRDX5 OXCT1 PAPSS1 LBP ATP6V0A1 MGAT3 DGKZ WNT2B ACOX3 EPB41L3 FZD4 CTF1 HADHA EHMT2 UGT2A1 UGT2B28 ARHGEF7 FUT3 CYP7A1 SPAM1 ULK1 FCER1A ASL PER1 FN1 PAH GSTA5 PDCD1LG2 RPS11 PMVK GK2 PTPN6 INPP5B CYP4F2 GUSB CREBBP ATG4B P2RX4 NME6 CCL3 UNG PRPF19 XRCC6 PPP3R2 POLR3K IFNA2 PAK2 PTK2 P4HA2 SDHD PSMA5 VAV1 ADH4 ACAT2 ST6GALNAC1 CYP27A1 ALDH2 HEXB AKR1C3 ACADVL VAMP1 ALPI DPYS HRH4 MTHFD1L ATP6V1G2 CHST13 GNMT SHMT1 PIGG NUDT12 RFC4 PSEN2 SARS2 AKT1 ABCA10 GYS2 ADIPOR2 GTF2A1 ADCY7 DDC MAP3K1 ACER2 ACTN1 NAGA THBS4 CCL5 JMJD7-PLA2G4B HK1 PMS2 RPA1 RRM2B SEC61G IARS1 PHPT1 AGA ADH1B SERPINA1 B4GALT4 AOC3 GLS2 IL4I1

Column: KONI_A_2148850_SM2499.xlsx-Suppl_Table_4-Unnamed_12
Caption: Supplemental Material  Click here for additional data file
Genes (118): RAD51 UGCG MAN2C1 DAD1 RHEB ADRA2C ADH1B STAM ADGRB1 ACAA2 INPP5D SHC4 RPS12 ANAPC1 FMO4 HS6ST2 AKR1C3 DHDDS CCL4 ADSS2 MYL7 SC5D POLR1B CHST15 ROCK1 HADH PSEN1 FADD ARPC4 MTOR BLVRB BUD23 PRKCG POLD3 CLOCK ACOX3 MTHFD1 ATP6V0B GALNT9 RARS2 TACR3 NCBP1 IFNA1 AKT2 SULT1A2 SMS GTF2B ADH5 ALDH9A1 IMPDH2 PFKFB3 IL4I1 PRKAG2 HK2 PLAUR PRKAA2 AIM2 ACY3 NOD1 PLA2G6 GLUL SNAI1 GADD45G SLC27A1 CTSW IGF1R CYP2C18 ICOS TNFSF14 EHHADH GOT1 CHST4 HMGCL MAP3K3 RIPK1 PIGZ GSTZ1 HGSNAT MGST2 GLA COASY SHMT1 APC2 FUT2 IKBKB PECR LSM6 INPP5A PRKDC UGT1A9 ITGA9 ALDH6A1 UXS1 PAPSS2 ACHE PRKCD ACAT1 INPP4A RFC4 TKTL2 ABCD4 HK1 PPP3CC PRKCA MYH14 ACAT2 ST8SIA1 MTMR1 PSMD8 NT5C1B VAMP3 HSPA5 OGDH MTHFD1L WNT11 CETN2 AMACR POLR1D

Column: KONI_A_2148850_SM2499.xlsx-Suppl_Table_4-Unnamed_13
Caption: Supplemental Material  Click here for additional data file
Genes (124): SCD5 MVD NCF4 PPP3R1 PAK4 RNASEH2B ADRB1 PTGES2 CKB ACSL6 FUT1 CHST12 TRMT11 ALDH1A3 PRKAA1 NT5C3A MGAT2 GP9 GTF2A2 PLCB3 ID1 DCLRE1C PRPS2 IL4I1 DGAT2 MTHFD1 B4GALT7 GALNS CA8 PRF1 UNG DAPP1 PTCRA PLA2G2C ATP5PO DCXR BRAF SDHB ALDH3A2 NARS1 LIPA ST3GAL3 FZD6 RRAS2 ACP1 SF3B1 PLA2G3 BNIP1 PCNA ITGAL RFC5 DPYD GPAA1 UGT1A5 PAFAH1B3 PLA2G2E CYP7A1 SCD PIP5K1A FCSK F7 ABCA3 LGMN DGKE IL21R ALDH2 MAP3K4 IKBKB CX3CR1 B3GALNT1 GNPNAT1 LDHB GPT ACSS1 DIAPH1 EXOSC3 DEGS2 POLD3 SIKE1 LAP3 HAO2 HSD11B2 UBE2S ERBB2 INPP5D TLR6 KMT5A GCAT MAN2B2 IMMP2L CYP2C18 BMAL1 CARD6 HK2 RPL36AL B3GALT4 ACAA2 BDH1 INPPL1 WNT10B P2RX5 TP73 HK3 ACAT1 ADH1C CD14 JMJD7-PLA2G4B B3GAT3 POLR2K CLTCL1 PSMA4 SPRY4 PRDX6 PNPT1 MAP3K8 PGD ATP6V0B ATM PHYH GALNT7 ALDH7A1 CES2 LIG1 ITPR3

Column: KONI_A_2148850_SM2499.xlsx-Suppl_Table_4-Unnamed_14
Caption: Supplemental Material  Click here for additional data file
Genes (120): DDO COMP PLA2G2D GFPT1 RAD50 SNW1 HIF1A IL22 LDHC TACR1 RPS13 ABCB11 NRCAM NANS HEXA ADH1C IL7R MTR EXOSC1 STX3 FZD7 CCL5 CCL13 ABL1 CHST7 PLCB4 HGS LGMN GCNT4 SERPINB5 UCKL1 AGK CA14 NEU3 MYH1 PPP3CC B4GAT1 GALT ITGA11 ADH4 ACADM RFC5 ATR CYP8B1 TAT PRKCE MT-CO2 PFKFB2 POLR2J2 PLAU DGKZ ID2 MGST1 MAP3K4 NOS3 PIGU ACP2 LARS2 ST8SIA5 TAF11 IDH3A RPEL1 IKBKB VAV2 SULT1E1 HADHA HS3ST1 PLA2G10 CEL POMC MAGOH NEIL1 MMP9 RPA2 INPP5B IFNA1 PSME3 ENOPH1 RAC2 HMGCR PDPK1 GABARAPL2 FUT8 IFNA17 MYD88 HADH MAP2K4 ARSA MAP3K7 POLR2K ALOX15B FGD3 AMPH LDHB UGT1A9 ADSL PANK2 PSMA3 RBKS PLA2G2E IHH AFMID METTL2B PHGDH GSTZ1 MARS2 WASF2 ALG12 SEC61A2 SCD NMRK1 SYNJ2 HK1 UROS RPA1 ADH1B ADH1A IDUA PLA2G6 UBE2O

Column: KONI_A_2148850_SM2499.xlsx-Suppl_Table_4-Unnamed_15
Caption: Supplemental Material  Click here for additional data file
Genes (121): CDC40 PDPK1 LDHD DHDH ADRA2A RAD23B CHST6 VAMP2 CCL11 PLA2G10 UGT2B11 EIF4EBP1 HEXA ECHS1 OGDH JAK1 POLE2 NT5C1A SDHC GCNT2 FADD UCP1 G6PC2 MT-CO1 NOS2 ALOX15 SCLY RIPK1 SMO RPA1 CTTN ETNK1 DMGDH ALDOA PLA2G3 MGST3 LY96 GALNT11 EDC4 POLR2L MAP3K8 B3GALT6 MAP2K2 PIP4K2B APH1A ARPC5 RPRM RPL35A MCEE ACSL6 DHODH CASP1 ACP5 DGKD SPHK1 MAPK9 RPS6KB1 ALDH7A1 CYP39A1 ACSM1 ABCD3 VPS37C TUSC3 IKBKB UBE2M TAF12 FARSB PCNA HADHB ADH5 GBA3 GLUD1 BCO1 HSD11B1 PGF UST DDC OXA1L ADA PSMA2 HACD1 PIK3C3 ATIC GPT2 RPA3 ADCY5 ANAPC7 BCAT1 CTSS TM7SF2 HK1 UGDH BHMT TKFC HYI PLA2G4B HCCS PGAP1 IDI1 SETMAR CYP2S1 UPB1 MTMR1 F10 DOCK2 RAC2 NRAS HEXB NME6 PLA2G2A ALDH3B1 CCL4 AKT1 NCF2 SENP2 ITGAM MIF ADRB3 HS3ST3B1 IBSP JMJD7-PLA2G4B

Column: KONI_A_2148850_SM2499.xlsx-Suppl_Table_4-Unnamed_16
Caption: Supplemental Material  Click here for additional data file
Genes (119): AHCYL1 SGPL1 KAT2A HADHB CA9 QPRT POLR1D ATP6AP1 CD34 TAF5L ADRA2B NOS1 CFLAR CD36 RDH10 ADH7 ALDH9A1 HSD17B2 STX10 PTK2 SGSH DBI CYB5R3 AARS2 IDH2 HK3 RPL37A ALDOC MVB12B BAD TPH1 PARP4 HADHA TPMT GSTO1 MTMR2 FZD8 MSH6 MTHFR GLA MAN1C1 DGKE MYH15 RAC3 CH25H OGDH RPA4 SF3B3 PARVG ACAA1 MYL12A SEC11A RPTOR GRM1 ADH1C CD40LG AKT2 GOT2 PFKFB1 SHC4 CGA AGPS JMJD7-PLA2G4B PAFAH2 ABCA2 PTPRJ RPS6KB2 PIP5K1B RBL2 IFNA21 INS GCNT1 GSTA3 PPM1D ALDH7A1 UGT2B11 ALDH3B2 DDO HMGCL POLR3H AP4S1 CXCL8 PLA2G12A PIGT B3GNT3 CCL13 PLA2G4A HEXA POLD3 INPP4A WNT10A MAPK10 SHMT2 F9 HAGHL CNOT3 CHST13 AKT1 RPA2 CHP2 UGT2A1 AGPAT3 HS3ST2 ATP2A3 BCAT2 CCL8 MAPK9 GUSB CLDN20 MAP3K8 EXOC7 NAA80 UBE2Q2 RBX1 ACO2 NSDHL PLCD3 PSMF1 HLA-C

Column: KONI_A_2148850_SM2499.xlsx-Suppl_Table_4-Unnamed_17
Caption: Supplemental Material  Click here for additional data file
Genes (108): PIGK CYP26A1 ACOX1 NR1H3 POLR1E CSGALNACT2 SOD1 POLR2L PLA2G2A HS6ST1 AKR1B10 ADH4 PARP3 PIKFYVE HLA-B ATG5 ALDH9A1 NEU3 DGKD CYP3A43 ALDH3A2 CD276 GSTM1 BID HSD17B3 PLA2G2E VAMP7 SOAT2 ARPC4 CD40 P2RX1 TFPI COX8C IFNA6 GUSB PIP4K2B PRKCG ALDOB ANAPC5 SRR ADAM17 SHMT2 RPA4 RNASEH1 ADSS1 IDH1 CD19 HEXB IL4I1 B3GALT5 MAPK10 CNOT2 TAF13 PRKCQ NAT1 MYL7 GGT7 MAPK9 PLA2G6 CDK1 ITGB2 GANC GALNT8 AKT1 RIPK1 HADHA ABCC2 AWAT2 CDO1 CYP4A22 TACR2 TREH PLA2G2F AOC3 DBH RPA3 WASL RPS15 CHAD GFPT1 YARS1 IFNG SRSF9 ACSS1 AKT2 MAP3K7 NAMPT IL17RB SPCS1 LEF1 NRAS CA1 DBT CCL7 PNPT1 CARD8 UGP2 ADH1A MAP3K1 LAMP2 ROCK1 WNT4 DPM2 PECAM1 CUL1 UGT2B10 GOT2 DDB2

Column: KONI_A_2148850_SM2499.xlsx-Suppl_Table_4-Unnamed_18
Caption: Supplemental Material  Click here for additional data file
Genes (112): F8 PTK2 RXRB PARP2 NAGLU PPP3R1 GALNT14 DPYS NME1-NME2 PDGFD HS3ST3A1 UBE4A PIGY SEC11C ACSL6 CCL11 ICOSLG PGAM2 AKT2 POLR3H PLA2G4A GP5 RBL1 PLA2G4E XYLB APIP FPGT ALDH3A2 ACOT1 PSAT1 ADH5 CES5A RAC3 RAD51C AKT3 NT5C ARRB2 ABO SNAP47 POLD3 RPL37 ADH7 SMPD4 SOD2 PLA2G10 AICDA POLR2K HLA-DMB GLUL GTF2IRD1 UGT2B7 CREBBP XRN1 NRAS PLA2G2E NRG3 PCCB ACIN1 ACO1 MT-CO3 RPA3 DDC MAP2K1 ATP6AP1 JAK3 PSME4 GLS GSTA5 ECHS1 ULK1 FCSK LCT H6PD DPM1 PCYT1A AKT1 GPR35 GGT5 CCL3L3 SHC4 CCL7 B3GAT2 PLA2G6 RUFY1 INPPL1 ACY3 RFNG HADHA POLR2J3 VAV1 PLA2G5 ADH6 LDHB IMPA1 CYP21A2 IL12B MDM4 ARPC5 CRB3 FTMT BBOX1 NARS2 GPX7 CSNK1G3 RNASEH2C ABCC11 AGPAT4 GZMB BAD AMY1A ARPC1B UGT2B11

Column: KONI_A_2148850_SM2499.xlsx-Suppl_Table_4-Unnamed_19
Caption: Supplemental Material  Click here for additional data file
Genes (111): IRAK4 PIK3R4 UGT2B10 PDE11A MPV17L SEC22B CYP2A13 BTK THRB POLA2 SMAP2 GAD1 BAX BRCA1 ID4 MYC MCM4 AFMID MGST2 CD14 AMT FZD9 HLA-DMA NDST2 ABCC6 RXRG METTL2B CCL8 PLA2G1B IFNA7 HEMK1 ADH5 NANP POLB GALK2 AKT3 GARS1 GANAB BHMT SHH SPCS2 UGT2B4 ALDH6A1 CLDN20 MEFV POLR1A TUBB4A ACYP2 PLA2G12B MAPK10 B4GALT3 B3GNT6 TXNL4A POLD3 PLA2G5 ARPC3 KHK AASS GOT1 ACLY SGMS1 VTN AMY1B IMPA2 CSGALNACT1 ADRB2 MYL7 GSTA4 GSTO1 VASP ACOT7 HSD17B1 CYP2C9 CADM3 COX5B ME1 LAPTM5 JAK2 RPEL1 AKT2 PLA2G10 VAV2 MAT2B ALDH9A1 NMNAT3 RPL38 MRE11 DGKH PSME3 ADH6 MAPK14 NOS3 RBPJ KLKB1 AKR1B1 TAF9 RPS6KA2 RPA2 HIBCH VAV1 PTPRF PIGL DPYD NFAT5 HEXA MAPK9 ROCK1 UGT1A9 P4HA1 PARN RAC2

Column: KONI_A_2148850_SM2499.xlsx-Suppl_Table_4-Unnamed_20
Caption: Supplemental Material  Click here for additional data file
Genes (111): AOC1 UPRT POLD3 AKR1B1 IDS ACOX1 FLT1 WNT1 CXCL8 ADH1B LCMT2 NOS2 VAV2 C1D CR2 THRA PLA2G12B HLA-A ITGA4 C1GALT1 GLDC PTK2 MGST1 PIGV ERBB4 HAL MAPK12 ACSL6 ABCC3 CD14 EHHADH ADH1A MMAB PLA2G4B INPP5D CYP19A1 JMJD7-PLA2G4B SMAD3 PGAM1 TAF10 VAMP4 ARRB1 MLYCD ISG15 RPA2 G6PC1 UGT2A3 IKBKB MMP1 RPL14 CYB5R1 PRICKLE1 CHP2 IFNA8 HLA-G ATG7 ATP2A2 MDM2 APEX1 DTX1 FBP1 AP1S3 B4GALT2 ADRB1 SH2B1 TIAM1 WASF1 ECHS1 VCAM1 AWAT2 PSMB10 ACER3 CDC14B PLA2G2A ME1 LDHAL6B PRPS1L1 MDH2 IL13 BID AMY1C MAPK11 AKT3 BRCA2 PCNA BLNK IARS2 COX4I1 POLR3C ALG1 POLE2 FCGR3B CYP1A1 THBS4 PNLIPRP2 GAD1 NRAS PNP RPS6KA3 CCL7 TCERG1 CHST3 SEC62 CD22 GPX6 NDST4 MAT1A GAD2 HMGCL AKT1 PIP5K1A

Column: KONI_A_2148850_SM2499.xlsx-Suppl_Table_4-Unnamed_21
Caption: Supplemental Material  Click here for additional data file
Genes (111): ALDH9A1 GSTM4 POLL MAPK9 ALDH7A1 PIGB HAO1 CTSK CYP26C1 PIP5K1B UROC1 GK IFNA17 GALNT18 PTH2R MGAT4A PRPS1 PRKAG3 TAT GTF2H2 PLA2G4A ATP6V0A4 PAPOLA NFKB1 POLR2B FECH MAPK10 ARSB FPGT BRAF TNFRSF17 PLA2G4B RPS15A SSBP1 IVD CYP1A2 GOT2 ABCC9 MAP2K2 ALDH3A2 CHPT1 MCM3 ICOS HSPA1L AKT3 KARS1 CD19 LCMT1 FMO1 P2RX3 MAPK11 UGT1A4 DLD ITGB1 MTMR2 CANT1 AMY2A SCIN UBE2K HSD17B12 VAMP8 CHST12 ALDH1A3 U2AF2 MASP1 NRAS CREBBP CSNK1D CTBP2 UGT2B7 SMC1A CD72 FLT1 AKT2 POLD1 TP53AIP1 CLTCL1 TUBB4B HS6ST3 NFAT5 MAP3K7 UGP2 ACYP1 IFNA10 SPCS3 ADH1B PSMB9 RPS6KB1 STAT5B ASNS MAPK3 CYP17A1 FLT4 GSTA5 POLR2L NMNAT2 PLA2G2E RAD23A ST3GAL4 PNLIPRP1 PLA2G2F ITGA4 ADH1A HADHA PCCA KRAS RAET1E ARPC1B SYNJ2 CERK BAX

Column: KONI_A_2148850_SM2499.xlsx-Suppl_Table_4-Unnamed_22
Caption: Supplemental Material  Click here for additional data file
Genes (109): IKBKB RAB23 HK2 PCNA TUBB3 PGM1 RAG2 BCKDHB UGT2B11 ALDH7A1 ALG10B MAP3K1 ALDH9A1 PTH1R NFKBIB ITGA3 MCM6 YKT6 MGST2 PLA2G10 MAPK10 SIGLEC1 AKT1 NT5E ROCK1 HSPA1B PIGX POLR3A ADRB1 UGT2B4 DTX2 LAP3 CA13 CYP3A7 GALNT12 SMPD2 PLA2G2C RXRA RBM17 CYP1B1 SMS PIP4K2B PLA2G5 AP4B1 DUSP16 FAU AK1 MYL12A B3GAT3 STAT5A RPA4 MLST8 POLD2 ABCG2 HMOX1 TAF7 RBL2 ADH1C ULBP3 C9 IFNA21 DDX6 CBS UGT1A1 IFNA13 TNFSF11 ARPC3 HEXB SEC61A1 B4GALT4 STAM GAMT FMO2 DERA UBE2D4 HSD17B4 PNLIP ATP12A GK2 FGFR1 CYP2C19 AHCYL1 ALDOC B4GALT7 PYGB PTK2 GGCT NFKB1 PSMD2 WARS2 MBOAT1 PLA2G2A ALDH3A2 AKT3 HACD2 GNA11 ISYNA1 MDH1 PAK6 PLA2G7 TRMT11 CYP11B2 POLD1 CDC14A CXCL14 NME4 CASP3 AGXT ACSM3

Column: KONI_A_2148850_SM2499.xlsx-Suppl_Table_4-Unnamed_23
Caption: Supplemental Material  Click here for additional data file
Genes (107): IQGAP1 MGST1 PSPH MT-ATP6 NFKBIA CYP11B1 NME1-NME2 IL23A TARS3 TNFRSF1B HK3 ADH4 PLA2G2D TPO DCP1A FCGR3A AOC1 NADK IFNA14 ACAD8 A2M CADM1 POLD2 AHCYL2 TACR1 EXO1 CRAT SPP1 ASMT SMAD4 CTBP1 DGAT1 MGST3 MCM5 RELN STT3B AGMAT ITGA2B INPP5J PRPF38B UGT2B17 KMT5B MAML1 GSTM3 PTGS2 MAPK11 HSPA2 CASP6 POLR3G PYGB IFNA6 RPA4 ALDH3B1 UGT2A3 CTH AKT3 ALDH7A1 CYP2C8 TP53I3 ABCC4 GLUL THY1 ERBB2 IL12A PRSS3 MUS81 AKR1B1 HEXA PFN1 UGT1A1 AP3B1 LDHAL6B GTF2H1 UBOX5 G6PD SKP1 NME1 ALDH3A2 GALNT2 MTAP ST3GAL3 RAG1 PSMD3 CHP2 APOA5 PIGA PRKX ITPR3 RPSA NFKBIB CD79A B3GAT2 HMOX2 PRKCG SRP72 RAC3 CSNK1A1 PLA2G6 ENPP7 SCIN VAV1 DLAT PYGM MDM2 GAD2 SNAP23 PLA2G2F

Column: KONI_A_2148850_SM2499.xlsx-Suppl_Table_4-Unnamed_24
Caption: Supplemental Material  Click here for additional data file
Genes (104): ME2 RBL1 IFNA16 PGM1 CSF2 NFKBIA UGT2B11 PFN2 PLA2G4A CTBP2 ACSM4 MGST3 WNT9B CCL14 ECHS1 PAOX SUCLG1 PLPP1 AKT2 ADIPOR1 ABCC5 POLR3B PRSS2 NFKBIE IFNA7 RPS6KB2 UGT1A3 TAF6L THOC1 GOT1 TGFB2 INPP5K ITGA7 GPLD1 HSD17B6 CYP2C9 CTH LARS1 CTF1 CSNK1G2 PYGM PSMC6 LDHAL6B ERBIN RASGRP3 PLCD3 GSTM2 AGXT NME2 B3GALT2 PLA2G12B DDB1 HK2 HK1 PMAIP1 HLA-G RXRB SMAD3 RPS16 ALDH7A1 MAN1A2 WASF3 PDGFRB AK2 CYP2B6 IKBKE MAT2B ACACB TOP3A POLA2 PLA2G2E CALML5 MAPK13 BET1L VAV2 GLYCTK OGDHL NIT2 ADH4 SRP68 IL1A ZCCHC7 EXTL1 FMO3 PIKFYVE AKT1 KLHL9 CD3D LAMP3 STAT6 GALNT3 NNMT NRAS TACR2 ERBB3 UGT1A4 MAP2K2 MT-ATP8 POLE CR1 KIR2DS5 B4GALT2 DEGS1 SUV39H1

Column: KONI_A_2148850_SM2499.xlsx-Suppl_Table_4-Unnamed_25
Caption: Supplemental Material  Click here for additional data file
Genes (100): POLR3C SGPP1 LPL PLPP2 IFNA8 MLYCD ADH5 MAP2K2 AKT1 INPP5K ACOX2 SPHK1 LDHA PTGS1 NODAL F12 ALG10 PIKFYVE FLT1 FTCD UGT2B15 GALNT17 MAT2A NEIL3 UGT1A10 NCOR2 RPL27 MYC PLA2G2A HMGCS2 UGT2B17 STX18 NFKB2 ITGB2 NME3 WNT9A GAA ALDH9A1 NPY5R GTF2F2 GSTM5 ABCA12 TKTL1 ATP5PD EXTL2 POLE2 PLRG1 VARS1 HK1 MAPK3 DLD CCL15 PYGL UGT2A3 TUBB2A IKBKB RAD54B POLR2A CD3E EXOC3 HLA-G CD81 ADCY3 PTGS2 MAPK13 PSMD1 HSD17B7 LAMC2 CSNK1E NFKB1 PAK6 PIK3R5 MCM7 PIDD1 PKLR B3GALT1 CLDN20 RXRG GOT1 SARDH ALDOA VPS37D PIGC GSTA3 TSC1 PC PPOX SYNJ1 FCGR2A AK4 PYCR1 PLA2G12A TGFB1 UBR5 PLA2G10 ALDH3B2 ITGA5 ATP6V0A4 ASH1L ENO1

Column: KONI_A_2148850_SM2499.xlsx-Suppl_Table_4-Unnamed_26
Caption: Supplemental Material  Click here for additional data file
Genes (100): IKBKE AMT MAPK14 PFKP NEU4 CTSL AMDHD1 FCGR3A PLTP UBE3A CYP2C19 KMO TCF7 PIP5K1A GTF2F1 ADCY2 ERCC1 KIR3DL1 IFNA10 TDG MARS1 CNOT4 IKBKB IL24 NCR1 ALDH9A1 MAP2K2 CTBP1 PECAM1 ADH5 UGT2B11 IMPA1 LDHAL6A PLA2G4B MDH2 CASP5 SDHA MTR EHHADH PLCD4 CTNNBIP1 PLA2G2C CTNNA1 ALDH1B1 NDUFA2 MAP3K7 ALDH3A2 GADD45A ABCG1 LPCAT3 RAC3 NFKBIE PSMC4 PRSS1 POLD1 PEX11G ASS1 COP1 AKT2 CCDC12 RFXANK GSTA1 PARS2 COL5A1 F13A1 CR2 SMAD1 HK3 ALDH4A1 RPS17 GOSR1 EXTL3 NFKB1 POLR3F CASP3 GALNT1 POLA2 CCL14 ULK2 SEM1 ALDOC SETD1B CYP2A13 LDHA UGT1A8 TGFA ALG11 POLR3C IQGAP3 FTH1 BMP8A UGT2A3 PLA2G5 MYL12A GSTM1 ST8SIA1 PYGL UGT1A1 CCKAR NFKBIA

Column: KONI_A_2148850_SM2499.xlsx-Suppl_Table_4-Unnamed_27
Caption: Supplemental Material  Click here for additional data file
Genes (92): ACOX3 UGT1A4 MYC TNFRSF1A CNOT7 KIR3DL2 CAB39 SPRED1 SUCLG1 POLD1 POLD2 CBS IKBKB ST3GAL2 APEX2 IMPA2 IFNA17 GPI ITPR3 UGT1A7 ITPKA SMAD4 UGT2B11 CHDH SUCLA2 GTF2E2 HCST CAD VPS28 UGT2B10 CYP2C8 UBE2R2 BRAF DOT1L IFNA13 GLA F11 HMGCS1 MAPK13 ALDH3A2 GSK3B NDUFA3 DAAM2 ALDOB ASPA ALDH18A1 MAGOHB ADCY1 DLAT PCCB CD22 STAG1 JAM2 GALT MARS2 SNAP25 PIK3R5 DVL3 ABCB4 POLR3G AKT1 NCK1 COL4A6 DGKQ FCGR2B POLR2D RPL26 CGA PERP PAFAH1B2 ALG8 HEMK1 ACACA GSTA2 TOP3B BEX3 ENO1 PDPK1 ABCB9 CANT1 PLA2G2F UGT1A3 KRAS AIRE PSMB3 CCKBR PLA2G2A MAP2K3 LAMB2 AKT2 UGT2A3 FLT3

Column: KONI_A_2148850_SM2499.xlsx-Suppl_Table_4-Unnamed_28
Caption: Supplemental Material  Click here for additional data file
Genes (92): NTSR1 PSMC5 PLK1 NSD2 MAT1A JAK2 POLR3B PLA2G4E CYP2C9 COP1 UGT1A1 TKFC MAPK12 NFATC4 ALOX12 UGT2B7 AP1B1 GADD45G ACSL5 PKM POLR3F PLA2G4A RXRA ACACB SAT1 LIG3 TBL1XR1 TAF4B POLR2C ALDH5A1 HIBCH NOD2 CYP3A7 NDUFA1 PLA2G2D TNFRSF1A CFL2 ALDH7A1 HSPA8 UGT2B15 WNT7A PLA2G12B IFNA14 TENT4A RPL24 ITGB7 HSPA1A SUCLA2 CBS C8A ALG2 CARS1 AKT2 CCL15 GNE LAMB3 JAG2 CSNK2A1 NPY1R RNASEH2A PIP5K1A MDH1 ETNK2 ITGA11 MAPK3 CFTR POLD2 ACTG1 TLR5 CTLA4 UGT1A4 USE1 CD79A SMAD2 ITPKB CD79B CHMP2B AMACR MAP2K1 WARS2 PIK3R5 ST3GAL1 MTMR7 AMPD1 LCMT1 ITPA NCR2 ADH1A ACER1 GSR SSBP1 ALDH2

Column: KONI_A_2148850_SM2499.xlsx-Suppl_Table_4-Unnamed_29
Caption: Supplemental Material  Click here for additional data file
Genes (90): FMO5 PEX5 UROD CSF2 MAP3K7 GFUS NPY2R POLR3F MAP2K5 ADH1A CAMK2A ALDH7A1 FLT3LG NFATC4 SV2C TNFRSF13B EXOSC8 CAB39L PDE3B EHHADH LEPR NAGS PFKP LSM7 UGT1A3 CLDN18 TIRAP MMP7 IFNA21 MVB12A MAP2K7 SELL CTH ASS1 CYP2C9 POLR1H ALDH5A1 PSMD14 AKT3 TAF6 AMPD3 PLA2G1B RBX1 RFXANK GSTA4 NAGK ILK LPCAT2 MAP2K1 GSS ULK2 UGT1A1 JAK3 MAPK1 BTRC PLPP1 DLD F13B MAPK13 PIP5K1B POLE GOT2 EI24 RPL29 PDGFRB DGKB ABCB1 ITPK1 CTSK MAPK14 STX5 LAMC1 DVL2 B4GALT5 MMUT SUCLG2 UGT1A6 PLA2G4A NUDT2 AHCYL2 DNM2 HDC CFL1 DPAGT1 RELA VAV2 IARS1 TRIM37 INSR CYP3A7

Column: KONI_A_2148850_SM2499.xlsx-Suppl_Table_4-Unnamed_30
Caption: Supplemental Material  Click here for additional data file
Genes (86): KRAS BPGM LAMA4 RPS6 DAO DGKG CHERP GPX7 CHP2 STX4 UGT1A10 ASNS WASF3 SLC11A2 HMGCS2 PHKB LLGL1 PC RFC1 KDR LPAR1 LCMT2 PSMB2 NUMBL ASAH1 PIP5K1B MYL2 AKT3 PIPOX CTH RPL28 NTHL1 GTF2E1 TARS2 FLT4 IL13RA2 BDH2 AKR1B1 NFKB1 FBXW8 UGT1A1 SUCLG2 INPP5J PRIM1 UQCRQ GSTA4 JAK3 CREB1 CDIPT EHHADH ABL1 MLYCD UGT2B4 IFNA16 CAMK2B NFATC3 WNT7B CER1 PIK3R5 RXFP1 APOC3 UGT1A3 CASP1 IDH3G VCAM1 PLA2G5 STAG2 SHC4 UGT1A5 COL2A1 SESN2 ABCC1 MAPK14 IFNA6 SMURF2 RFT1 AMPD2 C1GALT1C1 C7 CYP2C19 FLNC CHIT1 RRM1 OGDHL CFL2 PLD1

Column: KONI_A_2148850_SM2499.xlsx-Suppl_Table_4-Unnamed_31
Caption: Supplemental Material  Click here for additional data file
Genes (86): AMD1 IGLL1 PLA2G12B AKR1A1 MCHR1 DPM3 MAPK1 SEPSECS INPP4B ACOX2 PRIM2 ADCY4 CYP26B1 PPAT MAT2A SETD1A ACO2 CAMK2D FLNA CYP2A6 MAP3K7 PHKA2 MAPK12 IFNA17 TRMT11 EHHADH MYLK UGT1A8 LSM8 GCDH PSME1 C8G ATP6V1H NFKBIB SMURF1 UGT1A3 NRG2 NRAS SORD ATG4C GLO1 COX15 CPT1B RFC3 ATM OXCT2 CYP2C19 RPL27A SLC8A1 MAML2 GNPTAB SHC3 IFNA7 RRM2 KRAS NME4 PLPP2 PLA2G4B UBE2E3 WNT8A RAB11FIP1 IL22 CTNNA1 GPX6 PLA2G12A CD4 DOCK2 LAMA5 ACOT8 PIAS1 TGFB3 ITGAV TAF5 CARD18 CDS1 DAO CFL1 COL3A1 PCK2 STX19 GSTM4 ABCD2 LLGL2 HSPA9 UAP1 ACACA

Column: KONI_A_2148850_SM2499.xlsx-Suppl_Table_4-Unnamed_32
Caption: Supplemental Material  Click here for additional data file
Genes (85): TRAF6 MPST KRAS VANGL2 VTI1B HMGCS1 PLA2G4B AKT1 PLD2 CAMK2G CYP2A7 DDOST UGT1A10 HSPA5 INPP5K PIP5K1C SELP ATG4D GSTM4 GUCY2D ENDOG TUBA1B ACSS3 CYP2C19 ATP5F1D RFC2 GMPPA LDHAL6B NFATC4 SMPD1 KAT2B CD27 WNT8B IFNA8 NME5 PTPRB LEP PSMC3 MAOB PLCE1 GTF2I MTFMT UBA52 DGKA CHP2 ALDH7A1 ACAP1 JAK2 VCL C8B LSM1 ACSM2A ITPR3 NFKBIA ACOX3 PCK1 MAP2K1 LAMB1 ASPA FEN1 RPS6KA1 GOT1 RELA DHRS9 PQBP1 SHC3 ABCB6 RENBP PHKA1 CSNK2A2 UGT1A7 MCM4 BDKRB1 ATR EP300 LPAR4 IL13RA1 GCLC HMBS GCDH COL4A1 CIITA CYP2C8 TNFAIP3 ACAA1

Column: KONI_A_2148850_SM2499.xlsx-Suppl_Table_4-Unnamed_33
Caption: Supplemental Material  Click here for additional data file
Genes (86): CCL18 ANAPC7 MYL5 MGAT4B ACSM5 GRB2 SYNJ1 NME1 MAPK14 UGT1A10 FLOT2 CTSH CD247 LHPP NRAS WNT2 ABL2 MCM2 DLL4 GSTK1 ABCB7 SPN FLNB CYP2C8 BECN2 ALDH1B1 SESN3 UGT1A8 PCCA LDHAL6A TARS1 PLPP3 LIG1 RAC1 PTDSS2 CD59 TRAF6 AOC1 ARRB2 CD74 UGT1A6 ACOX3 VAV1 PLA2G1B PIK3R5 AGRN KMT5C CLDN17 RPL30 TYRP1 PSMB5 BET1 KRAS ALDH6A1 RBMX LDHA GTF2H4 PRKACA NFKB1 PLA2G4E CNOT6L PFKP WNT2B PAK6 SUGT1 IRF3 NGF LCK MAOA ACACB GSTM3 DRD1 DPYS CYP27A1 ORC6 IFNA10 SLC8A3 BMP8A CHIA CNTF SLC27A2 PLA2G2F CP POLD4 B4GALT6 XPC

Column: KONI_A_2148850_SM2499.xlsx-Suppl_Table_4-Unnamed_34
Caption: Supplemental Material  Click here for additional data file
Genes (85): ABCA8 IKBKG PLA2G2F UGT2A3 TAT TRAF3 GSTM3 ACSL1 WNT11 CYP2B6 GDF5 PSENEN ACACB FEN1 SLC25A17 XPA LIPC L2HGDH MAP2K7 DARS1 GMPPB NPL OLR1 RPL36 PRKX RASGRP3 ATIC TBPL1 MAPK3 PRLR AP1G1 RAET1L CHEK2 MUTYH EXOSC6 HSPA4 INMT GRB2 TYMP SETD7 MAPK12 DGAT1 SPTLC2 ANAPC5 COL4A2 ALDH7A1 CPS1 PLCD3 ULK3 PIK3R5 PIP5K1C ALG6 LSM4 DRD2 PTPRC VTI1A GNAI1 CALML5 PGM2L1 SERPINA5 KRAS ASAP2 ATG3 ALDH2 NFKB1 TCF7L2 PLCD4 DNMT3L CBR1 CCL17 GRK7 GNAQ PSME2 NFKBIA ITGB1 CLDN17 AKT2 ATP6V0D2 DTYMK CCND1 WNT3 AP2A2 GPX5 UGT1A7 OTUD5
